Source: Rummagene, which extracts columns of genes from supplementary tables. Genes are given as human symbols even where the study used another organism, and not in the table's order.

Genes (18): GALNT15, GALNT11, GALNT14, GALNT1, GALNT2, GALNT3, GALNT5, GALNT16, GALNT7, GALNT4, GALNT8, GALNT17, GALNT12, GALNT6, GALNT13, GALNT9, GALNT18, GALNT10
Column: jci-135-181164-s119.pdf-21-Gene

Paper: PMC12077892
